Paper: PMC2816178
Source: Rummagene, which extracts columns of genes from supplementary tables. Genes are given as human symbols even where the study used another organism, and not in the table's order.

Column: main.nxml--Locus
Caption: least eight MCPH loci, and the genes underlying five of these have been identified (**Table 1**)  MCPH genes, proteins, localisations and functionsaMCPH1MCPH2MCPH3MCPH4MCPH5MCPH6MCPH7
Genes (6): ASPM, WDR62, CPAP, CDK5RAP2, MCPH1, STIL
